Paper: PMC11170094
Gene lists read by software from the paper's tables and supplementary files (Rummagene). Names were converted to human gene symbols, whatever the organism studied; row order is not kept.

Column: mmc2.csv--Primer_names
Genes (18): FOXM1, RAD50, EXO1, PARP1, ATM, GAPDH, BRCA2, BSG, RRM1, MSH6, FEN1, BRIP1, PMS2, XRCC1, ARID1A, CHEK2, BRCA1, RAD51
